Paper: PMC5634635
Source: Rummagene, which extracts columns of genes from supplementary tables. Genes are given as human symbols even where the study used another organism, and not in the table's order.

Column: pgen.1007023.s006.csv--ENSID
Caption: and (4) low-throughput studies showing a change in gene expression during infection (Fig 2A; **S2 Table**)  Mammalian PPIPs linked to Plasmodium through literature abstracts.The gene name, host species, parasite species, study IDs, and evidence type are given for each PPIP. Note that some well-known malaria-related genes (such as the glycophorin family) are not included because they are not sufficiently conserved among mammals (Methods, Mammalian Orthologs).(CSV)  Click here for additional data file
Genes (485): VWF, IL25, CNR2, PYCARD, FOXO3, KLF4, ADD1, PROS1, VDAC3, GSTP1, LTF, CTLA4, CSF1R, MB, CD83, MAPK8, MAVS, HAGH, RBPJL, IRF8, THPO, GZMB, F2R, F12, FABP3, KDR, EPB42, C1QBP, MCL1, FYN, MMP1, LGALS3, LANCL1, TLR6, IL27, FGR, PCNA, MSR1, ART4, SIRPA, IL22, SLC3A2, CP, LAG3, THEMIS, PRF1, SIGLEC1, SPTA1, CD86, GPI, TREM2, B2M, PGM1, SEMA4A, GRK2, MAPK9, CX3CR1, FN1, CORO1A, CD27, PLG, SLC4A1, CD274, AZGP1, ITGB2, THY1, ENG, PROCR, WNK1, S100A8, LTBR, IL17RC, TRAF6, ABCB1, PTGDR, ST3GAL2, APOA4, ANGPT1, TBX21, CSF3, NFKBIB, TEK, C3AR1, PTAFR, TBK1, FOXP3, RAD21, ADD2, F13A1, CAV3, STAT1, A2M, PRKCQ, XDH, PDGFB, VCL, CMAS, CD63, TNF, PLA2G2F, DMTN, ADIPOQ, HIF1A, DAB1, ADK, NOS3, HDC, XIAP, MS4A1, PTGS2, GCG, CD68, NDC80, RAB27A, LDHB, RBP2, FBXO9, SPP1, PNLIP, ACSL6, CASP8, CAV2, GET3, C5, TIRAP, NCAPG, IRAK4, SLC38A2, F5, PRKCD, SERPINA1, CD28, CD19, IDO1, EIF2AK3, ATP6V1A, SLC38A1, CFLAR, GNPTAB, CFTR, HAVCR2, TCF7L2, EPHA2, FLOT2, TTR, IL27RA, MVB12B, CRKL, ITGA2, ACTR2, DUSP10, B3GALNT1, DET1, PAG1, PTGS1, F2, YOD1, MTOR, NPC2, NDUFB11, AQP3, GLRB, IL21, FOS, BAD, ATF3, TF, LEP, LGALS2, ADAM17, MAL, FCGR2A, IL1A, NPY, LDHA, ABCA1, NANOG, IL33R, ADAM23, TTPA, CD44, ARF1, PRPS1, UBN2, JAG1, CXCR2, SQSTM1, CAPN1, CSPG4, SOCS2, NFKBIZ, ISCA1, ITGAL, TCN2, YWHAE, CD1D, PLAU, RB1, CYP7A1, PRKAA2, MRPL19, IL1B, TFRC, EPO, PTGFRN, F9, RAB32, ADA, AGTR1, ADRB2, USP18, RAD23A, ABCC3, LAMP1, CHI3L1, RBP4, IL2RG, ODC1, CD40LG, CXCL10, SEMA4G, CCT5, TLR3, SLC29A1, ACTB, GAD1, GPX3, RBM33, ITGA3, CCN2, IL1R1, AICDA, NOS1, CACNB4, OCLN, CST3, SERPINE1, TNFSF10, MSN, SYN1, IFIH1, SCO1, MAPK14, CCNH, TFDP2, SPTB, C9, PPARG, POMC, ROCK1, OLA1, XK, FABP1, ATG5, PAPPA2, PGD, RBP1, DDIT3, BECN1, SORD, AHR, STIP1, IRF9, CCR7, HSPA8, KIT, ALAS1, CCR9, CASP9, CIITA, MMP8, TPT1, CABP1, LYN, CHUK, PSMA3, CASP3, F7, MGAT5, CSNK2A1, HS3ST3A1, BAX, CXCL12, LCK, DCX, RAB14, TLR2, LEPR, MTHFR, RAB38, EDN1, GOT1, GNAS, GC, ACP3, FECH, RAB7A, ATF4, ABCC1, CCT2, ITGB3, MARCHF2, NFE2, CFP, PLB1, STING1, ENTPD1, RASGRP2, CD6, C3, MRC2, ALPL, ITGAV, RAB1A, CD47, FCER1A, LPO, EIF2A, AMPD3, CCR3, CD36, TRPC6, IL17A, FUT9, CTNNA1, TXNRD2, ABCG2, JUN, TCF7, NFE2L2, FBXW7, IL2, APOH, RDX, SST, GCLM, MMP2, VDR, MDM2, ADCY9, REL, PTPN6, NCCRP1, SDC1, RIMS1, BCL2L1, F10, MAPK1, RAB11A, RTN4, CDK5R1, POU2F1, TCP1, CSF1, ESD, TSPO, UBE2L6, CDKN1A, SLC39A8, BDNF, SELP, EPB41, CTNNB1, TXNRD1, ANK1, NGB, PSMA5, PA2G4, STK35, CA2, CYBB, RASGEF1B, IL20RA, CLU, BCL2L2, IL10, EPHB2, AQP9, FCMR, CD37, STAT3, KIF20A, CAST, ALB, USP14, MYD88, HSPD1, HSPA4, PLK1, ANXA7, STAT6, SGK2, TLR1, RASGRP3, MAPRE1, LAMP2, MMP9, PIKFYVE, G6PD, ATIC, ACP1, CTTN, TGFB2, ALAD, SMAD4, HTR2B, MX1, TGFB3, CBX7, CAMK2A, EPOR, THBS1, SERPINC1, FASLG, IFIT1, TP53, PSMC6, NT5C3A, IRF3, NPC1, IL15, GFAP, CLCN2, ST3GAL5, TGFB1, PSMD9, APOB, IKBKB, CCT8, ARL14, IL12B, IL17RA, NFKB2, SEMA7A, PLA2G3, CDH13, HMOX1, TNFSF14, SGPL1, BLVRA, STAT2, SFTPD, NOS2, MAPK3, FHL1, PTGER4, VCAM1, PLA2G5, GRK5, RFX5, CXCL8, ABCC8, CAT, ACE, SCARB1, EZR, USP38, MAP2K4, ROCK2, GPR83, NFKBIA, TNFAIP3, KCNN4, GATA3, DFFA, MMP14, CANX, CSK, VNN1, BLVRB, JPH3, DDC, IRF1, MPO, TXNL1, PIGA, NPPC, TNFRSF21, RNF10, ALAS2, RUVBL2, SELE, PRKAA1, AQP4, MME

Column: pgen.1007023.s006.csv--Symbol
Genes (489): AQP9, CNR2, CCT5, SERPINC1, CST3, MAVS, YWHAE, GET3, F10, HSPA4, SST, FUT9, BCL2L2, ATF3, CD83, CCN2, LPO, CAV2, KEL, PLB1, SYN1, TXNRD2, TBX21, WNK1, PRF1, MX1, MYD88, AQP3, GPX3, PGM1, RAB1A, PRPS1, SELP, SLC38A2, B3GALNT1, PTAFR, SQSTM1, CASP3, CD6, ATF4, PROS1, YOD1, RBP1, RAD23A, MAL, RAB11A, EZR, STING1, ENTPD1, IRF3, GOT1, RAB27A, NPC2, PCNA, ABCC1, FECH, THEMIS, SEMA7A, PSMA5, POMC, CSNK2A1, SCARB1, IRAK4, CIITA, SLC29A1, C3AR1, PRKAA1, RASGEF1B, PYCARD, XDH, A2M, CHUK, CABP1, THPO, DFFA, ACE, PLA2G2F, GPR83, ITGB3, FOXO3, PLAU, BAD, CRKL, FN1, SLC4A1, FCER1A, HMBS, C3, ADA, MMP8, RAB14, NOS1, IRF9, C1QBP, XK, NPPC, AQP4, ATP6V1A, EPB42, IL12B, DDIT3, CSPG4, IKBKB, CCR7, IL10, SORD, IL1R1, LGALS3, SPTB, RAD21, ABCC8, TXNRD1, UBE2L6, GCG, UBN2, EPOR, CD19, FCGR2A, KCNN4, RUVBL2, CCR3, NFKBIB, IL17RA, ST3GAL5, GPI, KLF4, TSPO, OLA1, NDC80, MME, NPC1, CDK5R1, CD40LG, NT5C3A, MAPK3, TLR3, PA2G4, PTGER4, MCL1, LAMP2, TEK, LGALS2, CAV3, CXCR2, MMP2, GFAP, NOS2, C5, ARL14, JPH3, GATA3, HDC, AHR, IL2, SGPL1, IRF8, C9, FHL1, IL21, TIRAP, PTGS2, RDX, IDO1, ANGPT1, LDHB, ADCY9, PIGA, EDN1, THY1, TNF, EIF2AK3, CFTR, CBX7, TAP1, CTLA4, STAT6, CD274, HAGH, HSPD1, PIKFYVE, PTGFRN, PLA2G5, PDGFB, GRK2, CCR9, APOH, THBS1, CD63, AICDA, PTGS1, PSMD9, PPARG, TLR2, CXCL12, TFDP2, SERPINA1, IL15, TP53, MRC2, EIF2A, IL1A, IL17A, GZMB, IL25, CAST, ITGA3, NFE2, MDM2, CAPN1, S100A8, STIP1, PNLIP, NANOG, VWF, FBXW7, NDUFB11, PTGDR, IL2RG, ITGAV, MAP2K4, TNFAIP3, RBP4, STAT1, NCAPG, KIT, DET1, ACTR2, NFE2L2, LYN, TXNL1, ALAS2, CFLAR, TTR, CORO1A, CP, APOB, ACP1, MAPK9, PAPPA2, LDHA, CSF1, MSR1, PLG, REL, USP38, SLC3A2, VCAM1, ANK1, CFP, MMP1, GAD1, IL27RA, APOA4, FYN, TNFSF10, STK35, ISCA1, MB, MSN, GLRB, TRAF6, BLVRA, PLK1, SPTA1, SGK2, FOS, MGAT5, FABP3, PTPN6, MMP9, JAG1, PRKCQ, ADAM23, STAT3, ACP3, USP18, LEPR, MMP14, SOCS2, AGTR1, CD86, MAPK14, CTNNA1, CYP7A1, VCL, TNFRSF21, GNAS, ARF1, CD36, RBM33, LAMP1, ABCA1, ST3GAL2, TBK1, CAT, HSPA8, CCT8, PSMA3, CD37, NGB, CYBB, PGD, GCLM, F12, FCMR, EPO, MVB12B, JUN, TTPA, MTHFR, XIAP, CLU, OCLN, IL33R, CXCL8, ATG5, EPHA2, IFIT1, DAB1, FOXP3, ADIPOQ, ITGAL, ABCB1, NCCRP1, IFIH1, MAPRE1, SCO1, SEMA4A, ANXA7, FBXO9, CD44, TF, CD47, VNN1, CASP8, RAB38, ALPL, MRPL19, TCF7, PRKCD, LEP, ALAD, CHI3L1, DDC, SELE, G6PD, NFKB2, RASGRP3, CA2, NOS3, CSF3, RB1, MAPKAPK2, SPP1, RAB32, LAG3, BCL2L1, VDAC3, CCT2, NFKBIA, ADD2, TNFSF14, SIGLEC1, ITGB2, ACSL6, HS3ST3A1, F2R, IL22, CDH13, HIF1A, FASLG, FABP1, ALB, F5, PROCR, DUSP10, ATIC, EPB41, BAX, POU2F1, TPT1, CSF1R, SEMA4G, IRF1, PRKAA2, MAPK1, IL27, CTNNB1, NPY, MAPK8, AMPD3, DCX, ODC1, LANCL1, ESD, BDNF, CX3CR1, CDKN1A, CASP9, ACTB, GNPTAB, DMTN, MS4A1, AZGP1, SDC1, TCN2, TCF7L2, SOD2, RASGRP2, IL20RA, CANX, TREM2, LCK, SIRPA, F13A1, NFKBIZ, F2, TCP1, RBP2, CD27, F7, FLOT2, ADD1, VDR, ADK, TFRC, LTF, KIF20A, ADAM17, CACNB4, SLC38A1, CLCN2, KDR, IL1B, MTOR, ART4, EPHB2, ABCC3, GSTP1, CSK, ROCK1, RFX5, CTTN, CD68, TRPC6, ITGA2, SFTPD, RAB7A, TLR1, ALAS1, SLC39A8, PLA2G3, FGR, HAVCR2, PSMC6, GC, BLVRB, RIMS1, TGFB2, B2M, ROCK2, BECN1, LTBR, RNF10, CCNH, CAMK2A, HTR2B, TLR6, CD28, GRK5, TGFB1, SERPINE1, RTN4, CXCL10, TGFB3, IL17RC, ADRB2, ABCG2, RBPJL, PAG1, CMAS, CD1D, USP14, SMAD4, ENG, MPO, STAT2, F9, HMOX1

Column: pgen.1007023.s008.xlsx-VIPs-ENSG00000002016
Caption: viruses, we obtained a high-quality list of 1,256 manually curated virus-interacting proteins from [31] (**S4 Table**)  Ensembl IDs of virus- and bacteria-interacting mammalian proteins.See Methods, VIPs and BIPs for data sources.(XLSX)  Click here for additional data file
Genes (1233): IL1B, PEBP1, DNAJC14, GBF1, AHR, CBX5, DCLRE1C, CEP85, LCP1, YWHAE, TGM2, HSPBP1, UBTF, TSFM, RIGI, HDAC5, SRSF7, KRT18, CPSF6, PSMC3, GALNT1, SETD7, HTATSF1, ORC2, APC, S100A10, TLR3, MCL1, SFTPD, ACAP2, CASP2, FLVCR2, EIF2AK4, SCARB2, TPD52, ITGA2, SF3B2, TBK1, ABL1, PLS3, DAG1, POLR2J, PSMB2, CLSPN, ERLIN1, CCNB1, NFIX, FBXW7, CALD1, MED21, MX1, RPS6KA3, CPD, ENDOG, CCNT2, IRF1, PRKCA, RBX1, PPP6R3, COPA, ASF1A, DRC4, ST14, NAP1L1, RAB5A, RBM3, ZNF395, HNRNPA2B1, TFAP2C, PLXNC1, SEC24C, TXLNA, GRB2, ODC1, EPX, NR1H3, UBE3A, OSBP, DARS1, EEF1G, CCNA2, CHEK1, SRSF9, C1R, SNW1, TAB3, IPO4, DUSP6, PSMC6, STAU2, M6PR, FDPS, NEDD4, MEIS2, CAPN1, HSPA4, GTF2A1, ITGB2, SPDEF, FBXL20, NUP62, EIF3L, FBXO3, PYM1, CPEB1, KCNH3, LDLR, FAP, KLF10, UBE2N, PSMC5, RAD51, COPB2, GLRX, IFIT1, DOCK5, BTK, HSPD1, PRDX1, ING4, NR1I2, COPS2, SRSF3, MPDZ, RAB7A, TDG, SKP1, TXNRD1, SMAD4, CSK, CIDEB, EPS8, ACOT8, STING1, CD28, EPHA4, NMT2, ELOC, USF1, SLC1A4, ITSN1, NUP214, SUV39H1, CDKN1A, TAB2, EIF3H, SMARCB1, PMS2, PC, PTBP2, CARM1, PLK1, PPIL2, ATG5, PAF1, SLC20A1, MYB, CPSF3, PLP2, CNBP, PKN2, POU2AF1, HSPA8, HDAC9, STMN1, EFNB3, AGGF1, PSME3, YWHAG, RPS19, EPHB1, RPA2, CD44, MAD2L2, RFC1, NOLC1, DDB1, BUB3, EEF2, ATP1B1, GPS2, GABPA, DSG2, EIF2AK3, NCOA7, CTSS, ANP32A, CD86, RB1, CLU, TP53, SETDB2, PRMT1, PAX5, NCOA3, LATS1, EDC3, STK38, CYLD, SLC20A2, EGR3, GRN, TFDP2, RPS13, SAMHD1, NUCKS1, SMPD1, EPHA7, CD1D, ENC1, F11R, NFIA, CDKN2B, RFX3, CLDN9, PPP2R1A, CFP, IRF2, PPP2CA, PACS1, NME2, PPP3CC, XRCC6, HLTF, CUL1, PYCARD, CCR8, GLI1, CHD4, RIMS2, SUB1, E2F4, HTATIP2, INA, EIF4ENIF1, AP1M1, ETV4, TMF1, RPP14, BAG3, UBP1, MED25, ETF1, PARP1, CBL, PHKB, RBP4, UBQLN4, CLOCK, IGF2BP1, EZH2, SAP30, A2M, MAML1, MRPS23, LTAP1, PSMB4, TRAF5, F9, DDX11, KIF20A, MORC3, ADARB1, HNRNPAB, TSPOAP1, RCN1, PSMC1, VAC14, IKZF1, HNRNPM, TP53BP2, EFEMP1, TPST2, PSMD4, HARS2, ZEB2, RAD18, RASAL2, TSN, RNF20, TCF7L2, RILPL2, CD9, STAT3, GPR15, RPS14, WWP2, ITGA4, GNAO1, PDPK1, TAX1BP1, EIF2AK2, PAK3, NFIB, NLRX1, SRSF6, ALDOB, NCOA2, DDX21, AIP, SKP2, GFAP, DYNLT3, CEBPZ, VIM, VAPB, SNRPE, MAPK8IP1, DERL1, CDC34, MBTPS1, VCL, NPC1L1, FHL2, USF2, CIITA, EFNB2, COPS3, USP15, CAD, FUBP1, RBPJ, AP2M1, NUP42, MED26, TUFM, PRMT5, SQSTM1, ERAP1, POU2F1, ITGB3, EIF4B, AIFM1, RPS23, PSMA4, DYRK1B, NMT1, PROX1, CPSF4, PIAS2, CFLAR, MAX, MKRN1, BCL6, CD207, ZNF282, MAPK3, TP63, GADD45GIP1, TNKS, GTF2H3, PRLR, SNX17, CDC20, TARDBP, ANP32B, AMOTL1, ARHGEF6, ACTB, TSG101, GTF2E2, PDGFRB, ITGAL, SLC25A5, ANXA1, NCOA6, FBLN1, FEZ1, ITGB5, ELAVL1, SORBS2, HIPK2, SND1, HSPA9, ZEB1, TGS1, CHD3, CCNH, UBQLN1, UBE2E1, HNRNPA1, BCL2L2-PABPN1, IFIH1, DDIT3, ITSN2, VAV1, CASP8, LGALS3, VCP, REST, ID1, TYRO3, ORC4, TAF12, GARS1, USP7, EED, CALM2, AOC1, NCBP1, SUZ12, IL1RAP, EIF4A2, BCL11B, WDR48, GOPC, SLC31A1, ABCA1, CEP55, TSC22D3, SRC, RRM1, PYGO2, AXL, AIMP2, RABAC1, MOB1A, CSTF2, RUVBL2, TNC, FOXO1, FOS, MRE11, EPHB4, SRSF1, MSH3, FYTTD1, DCUN1D4, PCMT1, TFRC, SERPINF1, HNRNPC, USP10, VAMP3, HDAC6, TFAP2A, ETS1, CRTC2, DYNLL1, DDX3X, IRS1, BANF1, DDX42, PML, KEAP1, MCRS1, MAP3K5, EIF5B, C1QBP, SDC4, PPP1CA, ATRIP, VDAC3, IARS1, FBP2, FOXO3, CRTC3, EPHA2, ITGB1, PALS1, NLRC5, HDAC3, PPIH, AHSA1, GNB2, TRAF1, TNFAIP3, ATM, MDM2, HMGB2, ABI1, RCC1, TGFB1I1, BARD1, C9, SIPA1L1, WRN, RAD1, RAD21, MAP2K4, SNF8, CCT3, BUB1B, ATP6V1H, HIVEP2, CDK13, PHF13, REL, RPS3, ATF3, PPIE, EPOR, PRPF4, VBP1, PDIA4, LTBR, LAMP1, SYTL1, EEF1A1, GTF2B, ARAP1, NONO, RPS27, ADA, SDC3, NFAT5, NKRF, CDK1, EHD4, TCF4, KDR, SNRNP200, SHB, CDC25A, TBX2, LAMP3, DDX24, RDX, PLAGL1, CDK6, SMU1, USP20, KIF2C, GOT1, AKAP9, PSMB6, HMGB1, POU4F2, RAE1, EIF4A1, LGALS1, SPPL2A, BMAL1, RCN2, FGD4, CSF1R, COP1, AP2A1, TRIM33, EPRS1, CHMP4B, NLRP3, ARF1, ARHGAP35, ELK1, ATF4, EGR1, AFF4, GSS, TMED7, TNPO1, PDCD4, DDX54, PHB1, DDX1, EREG, HNRNPK, NUMA1, ETS2, STAU1, NUP98, TNPO3, NR2C1, OCLN, CCR6, NCOA1, IVNS1ABP, BCLAF1, CCR7, TANK, TOPBP1, CUL4A, LMAN1, BRD3, HSP90AB1, SRPK2, MTDH, PTPN13, ERP29, PDIA3, SLC1A5, LPO, MAPK1, VRK2, ACE2, FANCD2, E2F1, PRKCQ, ARF4, MOB4, PCNX4, NDRG1, NBN, TIMELESS, RBL1, PPARG, SART3, EIF3D, SLC35F2, RNF4, DNMT3A, GEMIN2, FGB, RTRAF, UBE2L6, STAT1, DDX56, TBX3, TRAF3, SAP18, ZNF148, TOP1, CCL19, STAT6, GTF2E1, RBBP8, TERF2IP, HACD3, HPN, G3BP2, STIP1, CSTB, CXADR, PDLIM4, GSK3A, XRCC5, RPS6KA1, ESR1, SUPT5H, IRAK2, KBTBD4, PRP4K, HDAC1, MCM3, ZCCHC17, VDR, EP300, FTL, TMEM140, PLAT, EPHB2, CCNE1, LYN, ATF7, SNX9, NOTCH3, BCKDK, GLUL, EIF2B3, MED8, PPP2R2A, MSR1, UNG, GZMB, HCFC2, PCNA, MTA2, CDKN1B, CRKL, VCPIP1, NDRG2, MAGI1, LARP7, PRKCE, KPNA6, AP1B1, GATA3, LYZ, NFATC2, IRF5, CITED1, CHD6, ALCAM, ORC1, CDK5, OPTN, PTPN2, PATZ1, RNF216, CD247, PSMB5, PARN, RNF125, RPN1, CUL3, HDAC2, SLC10A1, HMG20A, DYNLT1, NR1H4, CAV2, SET, RPS16, PHKA2, MAP3K11, SRI, DHX15, PTPN23, MDM4, EIF2A, MDFI, IRF9, ITGAV, RARB, JDP2, TBC1D20, SEC13, KIF13A, SMARCA2, IPO7, WAPL, MYCN, NMI, HNRNPH1, ECSIT, ZER1, ANKRD17, PAK2, ATP1A1, E2F3, MAPK12, NFKB2, TRAF6, RAD23A, ACBD3, SERPINC1, GLMN, RPS10, DYRK1A, PSMA3, TADA3, SDC1, ANPEP, SLAMF1, HEXIM1, RPS8, ABCE1, PLSCR4, ERCC3, ANXA2, MYD88, CIRSR, ANXA6, SENP1, SIRT1, HEY1, DHX36, SRF, NFIL3, DUT, PLCG1, DZIP3, EIF3A, CHUK, MNAT1, TCERG1, RACGAP1, PLG, DNAJB13, ANXA5, C3, MAPRE3, TGFBR1, BAX, DNAJA1, DNAJA3, ANKRD50, RNF10, TRADD, CD36, POU2F3, CD63, MVP, XRN1, HAX1, KPNB1, DROSHA, ATRX, RMDN3, LEF1, PA2G4, XPO5, TAL1, COPS5, TAOK3, CTNNB1, GAB1, EP400, RIPK1, VDAC1, CLDN1, EIF4G1, FOXM1, UBN1, RASA2, FKBP4, RPS5, PTPN3, FOXK1, NUP205, JPH4, MAP2K7, RACK1, SMC2, SNAP29, SEC61A1, E2F6, IDE, CALM1, PFDN5, IRF3, PIK3CB, ACTC1, CAND1, PPIB, KAT5, CDC27, CASP9, TIA1, CDC37, PPP6C, VPS39, ITK, MSN, TARBP2, AICDA, NCK1, SIAH1, NOP56, PIN1, NRP1, VPS35, ALB, RBM12B, S100A8, MCM5, CD200R1, DAB2, FHL1, DCTN3, MMP1, SON, CXCR2, CDK4, LMNA, TNIP1, SLX4, ATG3, ATP6V0C, AKIP1, GNB5, SRRM2, TFDP1, MCM4, ABT1, DDX20, DES, KHDRBS1, DNMT1, DNAJB6, SMUG1, EXT1, TLR2, KLC4, TNIK, KPNA1, CDC6, SSRP1, SUMO1, PSMB10, APOB, NGFR, HCFC1, EWSR1, JUN, RPL17, ATP6V1G1, PKM, PPM1A, RPL6, UXT, BCL2L1, MATR3, PCDH1, KDM1A, GTF2F1, MSH6, LTF, B2M, SCARB1, TJP1, TAB1, SIGLEC1, SYNCRIP, AHCYL1, SERPINB1, GAPDH, ASF1B, HAVCR2, MCM2, YWHAQ, E4F1, EIF3M, EIF3E, SPPL3, PRKAR2A, FHL3, FN1, SERPING1, CHD1, ATP6V0D1, CTBP2, SMAD1, PI4KA, FKBP5, LCK, RPL12, RASA1, AIFM2, CUL5, SENP2, CDC42, DNAJB11, SLC19A2, FYN, CTCF, EBNA1BP2, CST3, MAPKAPK3, BECN1, FGG, HSPA5, MAST2, NRBP1, RPS3A, NR3C1, CCDC88C, KLF9, TERF1, RCOR1, BTRC, BNIP3L, BANP, NFKBIB, PDK2, PSMA7, PFDN2, LNX1, MAST1, EIF1, ADAM10, RPS6, CSNK1A1, TGFBR3, CSTA, DOCK2, TBP, NT5C, STRN, ITGB4, PTGS2, PIK3C3, PIAS1, MAP3K1, SRSF5, SLC3A2, CCT5, PSMD2, FBL, TXNDC11, KIF3A, RPL24, WWP1, CCR10, SNRPD1, SENP3, SRSF4, SNRNP70, EZR, SPHK1, CCND2, KCNK3, FEN1, TAX1BP3, NR6A1, RAB11FIP4, PPP1R15A, HDAC4, CSNK2A1, MEF2D, APPBP2, CAPRIN1, NUP153, RUFY3, RPSA, CCNE2, DEK, PTPN11, PCSK5, SUMO2, KIF22, ZNF639, TBL1XR1, RCHY1, FKBP1A, SATB1, DNAJC10, CCNT1, NFYB, AMBP, IFI35, HIVEP3, MECP2, PPARGC1A, ZBTB17, CDH1, GOLGA2, CDK5RAP3, RAF1, DDX47, AIMP1, SNAPIN, SCARF1, NFATC1, MACROH2A1, TMPRSS2, SPRY1, TJP2, PRMT6, GTF2H1, ZAP70, MOV10, MPO, VAPA, ZCRB1, KPNA3, SMARCC1, NUP54, MAGI2, CDC40, SUPT6H, NR2C2, SMARCA4, HINFP, LMNB1, TM4SF1, BMX, CEL, TAF11, KIF5B, PIK3R1, ITGB6, RARA, CEBPG, SNRPF, PPIG, BRD4, MSH2, DNMT3B, PDLIM2, CUL7, ITGA3, TIRAP, ILF3, CX3CR1, HSPG2, SMAD2, FHOD1, GSK3B, AURKB, MAGI3, RNGTT, FCGR2A, GALNT3, UBE2I, BAG2, CREM, FBP1, RIPK2, PLS1, SCYL2, NFX1, TSC1, LMBRD1, STAT2, HCLS1, CCND3, PSIP1, PLP1, PARD3, EIF4E, CANX, RBL2, ERBB2, PHB2, F7, MYBL2, RPA1, KPNA4, POLR2A, CCR3, SMARCE1, E2F5, SNRPA, NEURL4, UBR5, CCDC86, ERCC2, RSF1, SSB, RANBP2, CUL2, RFX1, HIF1A, IQGAP1, RPL18A, NRF1, EDEM1, ITCH, NXF1, MAG, CDK2, PTPN6, EPHA5, TLR4, CREB1, PARP4, ITGB8, SUMO3, LRPPRC, ZBTB43, CASP3, RTN1, F10, TYK2, FANCI, GABPB1, TRIM23, DDX6, GTF2F2, XRCC1, PPIC, ZC3HAV1, SRP72, YWHAB, SIN3B, PPM1D, RUNX1, THBS1, SETD1A, BNIP3, PRKCH, MARCO, LAMB3, DAPK3, MLH1, GSTP1, FLVCR1, ECHS1, HTR2A, TMPRSS13, CTDP1, PLCG2, SALL2, ATP6V1E1, TNKS2, RAB27A, DDB2, TSC2, NFKBIA, WEE1, BICD1, HNF1A, HNRNPUL1, TTC7B, EIF5A, FBXL2, CDK16, PDCD6IP, SETDB1, KHSRP, KARS1, LAMP2, NPC1, GEMIN5, GOLGA1, CD2BP2, NBR1, RANBP9, SHC1, IKBKB, MED23, POMP, PDGFRA, TOMM40, ADAR, CREBBP, TLN1, SDCBP, PPIA, G3BP1, PLSCR1, MAVS, MFGE8, CSF1, SPINT2, COPS4, SDC2, PRKRA, WWTR1, LCP2, VLDLR, DBNL, XPR1, CXCL8, NEDD9, HNRNPU, CASK, CINP, PTX3, NEFM, BMI1, APOA2, RAB11A, YWHAZ, SLC30A1, BAD, DICER1, BCAP31, APOH, SAE1, TAF2, TRIM25

Column: pgen.1007023.s008.xlsx-BIPs-ENSG00000111647
Genes (1239): CDIP1, VPS25, ADD3, YWHAZ, CLU, HIVEP2, EP300, ARHGAP30, CCT7, NCALD, UXT, TNKS, KIF20B, NOD1, ASS1, SHOC1, TXLNA, CSNK1D, SPOPL, TJAP1, ZC3H12C, GLDC, SF1, RBPMS, LGALS3, SCLT1, IPO4, SNX25, FYB1, KIF1C, PCNX3, ENTPD4, RNF11, CCN2, CXCR2, SFI1, LDB1, HIPK2, LRPPRC, ERBIN, UGP2, VPS35, SNAP29, CORO1A, FCHSD2, PRELP, CNN3, GTF3C1, HTRA2, CBFA2T2, CUL9, RAB1A, PALMD, CCNH, IGFBP4, GUCY2C, EIF4A2, ACO1, ABHD3, TRAPPC13, CCDC122, NPHS1, MMS19, CEP152, AREL1, RNF44, TLR2, AXIN1, SFN, TMEM140, STMN1, KAT14, C2orf42, PRDX1, ATXN2L, PLSCR1, PDE8A, SART3, SZRD1, CEP85, PDP1, STAB1, RMND5A, POU2F1, STAT6, G2E3, SDHA, KLF10, FHL2, LAMP1, GOLM1, PDIA5, JAML, CNOT11, CPED1, SERPING1, ANXA6, BRPF1, GTF2F2, GRK3, PSMA3, BICRAL, SLK, ATXN1, LIMD1, CHSY1, NCOA3, IFT57, FAM120A, IRF9, TMEM183A, MTMR2, ZBTB1, TXNL1, ORC4, BNIP3L, MADD, CRBN, TIMM44, ADD1, LMAN1, SKP1, CCDC17, TRIM8, PRDX4, IRF2, ELF4, VAC14, ABCC3, MOSPD2, ANKRD12, ECI2, PJA2, EXOSC1, LPXN, DIS3, TAB2, VPS13D, P2RX4, THADA, ZBTB16, VMA22, DTNB, PEX5, FHIP2B, TGFBR3, CUL1, TUBGCP3, PLPBP, ELMOD2, TRIM23, RAI2, ASH2L, TMBIM6, SLMAP, FCHO2, AMBRA1, FOS, RDH11, CDC27, ZRANB1, VCAN, CMTM7, IQUB, RABGAP1L, RAD21, EFCAB14, LIMCH1, IL1R2, ITGB5, ANXA7, INPP5D, ST13, ZNF207, ITSN1, PHF21A, IMPACT, ILK, NCOA6, HELLS, CDC123, KRIT1, CCDC59, PSMC3, SAE1, NFATC2, RCBTB1, SLC30A6, ATP6AP2, SGK3, SDC2, CCPG1, GIGYF1, SRSF1, APBB1IP, TAOK3, NR2C1, DHFR, SON, PDAP1, SCP2, CPSF6, PPP1R12C, PSMD9, PSMD1, CACNA1F, PPP1R15A, SLC25A39, AMDHD2, POLD4, MAPRE1, ARHGDIB, GSTP1, NEXN, ZDHHC5, CIB1, ABI1, WSB1, SEC31A, HIPK3, PSMB7, WASHC3, AAMP, TGS1, ZBTB33, CDH3, CREB1, RB1, PPM1A, TRIP10, PICALM, CDK5RAP3, FEM1B, APIP, EXOC1, CACNB2, CSF1R, LYN, RAB7A, MDM4, CEP162, PPP4R1, APLP2, ENPEP, ECE1, PDE7A, NPAT, FYRD1, GIT1, TOX4, ANXA2, DNMT1, MAD2L2, TOMM20, PHF11, DAZAP2, SDCCAG8, ANAPC16, STK17B, ICA1, FNDC3B, ATXN3, H3-3A, HSPD1, SERBP1, BIRC2, NBEAL2, MAPK14, HDAC11, RNF220, RNF216, LUZP1, EIF3G, SLC7A2, KHDRBS1, CHUK, ATM, AKR1A1, SCOC, RAB34, NDRG3, NRBP1, TRPC4AP, METTL22, ADK, CTNND1, BSDC1, CNTRL, PRKAR2A, MTUS1, CD37, SMAP2, TAX1BP1, PLD3, SUGT1, F2, MTSS2, RNF149, PRRC1, ITSN2, LARP7, NIPSNAP2, TSG101, NCKAP1, GDI2, TSPAN3, ANPEP, PPP1R13B, UBE2I, ZW10, TMEM150A, ADCY4, GET3, HELQ, STAT3, PHLDB2, SRP54, HNRNPH3, THSD4, HNRNPM, COQ8A, RITA1, ADNP2, TSC1, CALM1, ODR4, NBEAL1, WDR88, C19orf47, CAP1, FXR1, SAMSN1, UFL1, PLAG1, WDR41, ATG10, TKT, OSBP, TENT2, SBNO1, PSTPIP2, ARHGAP29, KLHL20, BCL6, SHMT2, EMC6, WDR1, EDRF1, JAG1, PPP2R5B, SPAG5, DHX15, ABHD5, HMG20A, CLINT1, ECHS1, SERINC1, MAPK1IP1L, MCRS1, TNPO1, THRAP3, PDE2A, ELF1, UFD1, DPY19L3, MRTFA, PPP1CB, NRCAM, COL4A2, NSUN2, HIGD2A, LRP10, TBC1D23, PDZD4, KMT2E, EPS15L1, SASH3, LIMK2, FYN, COL6A3, PLA2G7, DVL3, TBC1D14, USF2, FKBP2, VIRMA, NETO2, CAT, CAPN3, CAPZB, NCOA5, PDCD4, FBXO9, TOMM70, FCMR, PLG, PDGFB, GATM, PTGES2, CCDC88C, ADAR, XRCC5, ARHGAP1, DAB2, KLHDC2, GCC1, GPS2, ADNP, EEF2, RPAP3, PEX26, DIABLO, SRSF6, HDAC4, OSMR, OTUB1, RBM33, TCF7L2, ZNF292, CCNL1, SERPINA1, GIT2, SNAPIN, SPTB, FBXL7, GTF2B, FBXL3, PTPN23, HELZ, NTN4, DAD1, ISCA1, OXNAD1, UROD, MYO18A, AFF1, CTSA, NAGK, SYNCRIP, PAPOLA, UBE2K, USP28, LDHB, SUMO1, TMEM14A, CDC42EP3, RGS3, RELCH, PDCD5, SUPT6H, POLR2C, USP54, CIAPIN1, MPDZ, UBXN11, SEC14L1, SCAMP2, NDRG1, ACSL5, GLI3, CCN1, IGF2BP2, EOMES, PTN, RNF2, WDR59, WDR6, BRCC3, SCAF4, TCIM, CBX5, PLSCR4, GRN, DYNLRB1, CNR2, WASHC5, KIF17, ETS2, ENG, NUP42, RIPOR2, MLF2, HNRNPC, CTBS, CASP9, FAM107B, SLU7, PEPD, DGKA, SMC4, TES, STX17, NT5C2, HELB, EIF4B, GMFG, ZFR, A2M, ZAP70, UTP6, ANKRD17, LZTFL1, ETV6, CASK, TMF1, XRCC6, CHP1, CEP57, HNRNPDL, SPICE1, PRDX3, TPT1, RGP1, TEK, TYROBP, COPB1, PSMA7, PGM1, SIL1, C19orf53, HNRNPL, SLC7A7, YIPF2, CSTB, ARFGEF1, RBM22, TRIM25, TNIP1, WASHC4, CDC42, TAF11, HDAC1, DECR1, WIPF2, HLF, MLH1, ZDHHC17, PLEKHG5, CCAR2, IL2RG, ARHGEF12, ITCH, CCDC92, ISOC1, PHC1, PSME2, LAPTM4A, MSH6, MKRN1, TMX1, RNASE1, GDE1, RRAGC, ATIC, SLC36A2, CYLD, LTF, ARFIP2, RER1, STT3A, VMP1, UTP3, DENND4B, CINP, DCTN5, SERPINA5, HNRNPA2B1, MAP4K1, SLC30A9, YAF2, EXOC7, NAA25, SSR2, SFSWAP, SMG1, B2M, RND3, SRFBP1, GLMP, MED23, ZBTB49, ARL6IP5, HCLS1, CARF, ELF2, NPEPPS, NHSL2, DMTF1, ITM2B, NECTIN3, RAP1B, COMMD7, ZNF574, RUNX3, SAMD8, PAF1, JPH4, PSMA4, PHIP, TRIM41, PLEKHG1, ATG13, KIF5B, EWSR1, WAC, PKM, ZNF687, QRSL1, CDH16, SLC4A2, PLP2, DDX23, RBM6, RMC1, MKKS, ITGB4, UBE2E3, NFYC, EIF1, ATP5IF1, IL17RB, C5, SNRNP40, PRCP, MAPRE2, CALCOCO1, XRN1, COG8, LMNB1, RACK1, CDC5L, HSPA4, DNMT3A, ELAVL1, VIM, GOPC, RABEP1, WNK1, CDC37, NAP1L1, ASXL2, BRWD1, LRRC18, CTTN, GATA6, GALE, DESI1, BCL2L13, NARF, NOTCH3, BLK, CHD6, KMT2C, LRIF1, AP1G1, HNRNPR, GEMIN5, SP3, PSMD13, MTOR, CAMTA2, PPFIBP2, HADHA, AKNA, E2F4, MAPK7, RTRAF, E2F5, RPRD1A, ATR, EIF2B1, TM4SF1, SPART, YARS2, MTMR10, SDC1, ENAH, ADGRE5, NCOA7, OSBPL9, ZSWIM8, TGFB1I1, NOL8, ADAT2, FCHSD1, FBLN1, PSMD4, COL1A2, DLC1, UBIAD1, UPF3A, CSTF3, MACO1, CREBBP, UTRN, CPSF2, ID3, CTSC, GRB2, DARS1, MEF2D, TRIM47, ITPR3, EEF1B2, BAIAP2L1, EIF3M, AEBP1, PDXDC1, SPAST, PSMC5, PAX5, MAP3K15, CLTA, PSMC2, CTDSP2, TM9SF3, CPVL, NCAPG, GTF3C3, EIF3A, PCED1A, RNF130, SF3B2, RBM12, PHYKPL, PITPNM3, IFI27L2, ANXA5, CBY1, SUSD6, ITPA, TPP1, BUB3, ATXN2, THOC3, NR1H2, NKTR, PTK7, PSAP, STAT4, HSPB6, METTL9, F10, TRIP4, HMGCS1, ABLIM3, WWC2, SNCAIP, UBXN4, SUPV3L1, PAH, C11orf58, DFFA, CDC73, PCGF5, KIAA0753, TSNAX, H3-3B, P3H2, SMIM12, NFKBIA, XPO5, CLNS1A, SEC24C, ACTL6A, DCTN3, DAB2IP, CLPX, PLEKHH2, SLC25A1, KIF13B, PPM1G, RARS2, CHTOP, RREB1, CFL1, SMARCE1, BICD2, CDC16, TBCB, CTNNB1, PAIP1, FUBP1, EAPP, CD36, COL12A1, HMOX1, USO1, ANO6, SNRNP200, ECD, CD83, SETDB1, DTNA, RASGRF2, LCP1, ZNF326, DR1, EIF4G3, TFEB, RAB5A, FGR, FEZ2, BLVRB, PCYT1A, GIPC2, CDK5RAP2, ACKR3, EPS8, ATP6V1E1, C19orf12, STAT1, QPCT, HNRNPA1, ANP32B, CCDC186, PTH1R, KIDINS220, ARPC4, PHC3, DENND4A, DYNLT1, RASGRP3, ARHGEF18, HHEX, BECN1, TLK1, NASP, RNF20, KIFAP3, FAM222B, CEP89, PARP1, ARHGEF2, DDX28, ZNHIT1, SRSF3, LCK, PDIA3, SAMM50, ADSS2, ZNFX1, TG, ANKFY1, CEP20, CCAR1, EIF4A1, CTSS, LRCH1, MORF4L1, CMTM6, NOB1, IQGAP2, GTF2E2, IKZF3, PTAR1, FLI1, WIPI2, CLK1, ETS1, SLTM, SUPT20H, CSF1, HBS1L, RTN1, PRDX6, TCF21, TSPAN13, RTN4, ADIPOR1, MX1, KDM2A, CCDC170, MVP, PAXIP1, MACROH2A1, TBX2, PCCA, PRKCH, TRA2A, NMRAL1, FBXO11, ABI3, CUL2, SETD2, ADAM17, PCYOX1L, LMNA, STAG3, STAU1, FAM3C, HINT1, ZNF770, OSBPL8, ECHDC3, SNX9, RIN3, CCDC68, RANBP1, MGLL, CHD8, LYST, MINDY1, BFAR, ING4, TNRC6B, TLX1, COPB2, NRIP1, ZMYM4, FN1, RASAL2, SDCBP, FKBP4, NMI, EPB41L2, FBXL5, TRAF3IP3, MYL9, BCLAF1, INPPL1, RASSF5, STAT2, CHRDL1, RAI14, IGBP1, LMO2, WIPF1, BBS9, LARS1, PACSIN2, ACBD3, CTCF, C3, UXS1, PDGFRA, STRN, TLE3, EFTUD2, SNIP1, DDX3X, ODF2L, UCP2, DLST, MYCT1, ZMYM2, NUP210, JADE2, GCC2, FRMD4A, PLSCR3, FKBP5, TOPBP1, SRF, AP1G2, CUL5, PBXIP1, BTAF1, DNAJC14, EPB41, HEXIM1, ZNF277, IPO8, CYTIP, MTIF2, EEF1G, CCNB1IP1, AGPS, ANKRD13D, APPL2, SEPTIN2, ECM1, RBM25, NR3C1, NUP214, YWHAE, STXBP4, SHROOM1, DNM2, LRP5, F2R, INSR, WDR45B, CMAS, DRAM2, FRYL, ACOT7, DBR1, CANX, TRIM65, MDN1, MYOZ2, AHCYL1, KXD1, POGZ, WBP11, VAPA, SREBF2, LRP4, SCARB2, VPS37A, XTBD1, TRPC1, PTK2B, ALPL, ARF1, USB1, FDPS, C2CD2, RABGAP1, POGLUT3, RILPL2, DPY30, STX3, HAUS3, GBA2, CST3, RNF125, ZNF366, POLR2H, ITGB3, RAB37, SSUH2, LAG3, SNX2, MFSD6, CRAT, MPHOSPH9, TRIM11, BTBD1, EIF4ENIF1, RNF4, CPT1A, PCF11, DDX47, MSN, VCPIP1, PPIB, ARHGAP4, FFAR2, ARRB1, PRPF38B, MYH9, MCFD2, SLC14A2, STK16, CCDC90B, B4GALT3, YWHAQ, PDLIM1, ARF6, AZI2, OTUD4, MAGED2, IL13RA1, ST6GALNAC1, RASGRP2, PHF12, NXF1, ERCC3, HCFC1, NOA1, POLR3A, TFIP11, PLK2, ACAD10, SRRM2, CCNC, SLC12A6, KASH5, AFDN, ARRDC3, ZMIZ1, RINT1, PSMA5, PDCD6, CPNE8, SQSTM1, CDC50A, ANTXR2, LSM8, LRIG1, WDR72, VDAC2, MSL2, CAPRIN1, MBIP, TCERG1, NPC2, TIA1, PRP4K, MAT2A, SNRNP70, CSE1L, ANXA11, DENND2B, EDEM1, TMCC1, MTBP, NID1, KLHL5, QRICH1, RSF1, HNRNPH1, EIF4E2, HSPG2, SENP1, PA2G4, HSPH1, CIRSR, KPNB1, MAP3K8, GRAMD1A, TFE3, PFDN2, CCN5, RBM17, PDLIM7, CYP1B1, JUN, LIMA1, SLIT2, SF3B1, RIC8A, GMPS, RNF122, PTPN1, PXDC1, LSM1, COL3A1, COP1, HAX1, ACSS2, NBEA, FUT8, CLCN3, PIK3R1, DYNC1LI2, MBTPS1, FGF1, SPARC, LRCH4, CCT8, FBP1, CFAP36, TXNDC11, CEMIP2, MEOX1, SND1, TUT1, HERPUD2, RECK, MAP3K6, KRCC1, ZNF24, NRF1, CLUH, GPATCH3, MEIS2, ZKSCAN5, PTPRB, OLFM4, ADGRG1, PSMD12, SUPT16H, PPIG, WAPL, HDAC3, S100A8, POMT1, HCFC2, MED12, DHX38, SPG11, TP53, RIC1, FNDC3A, LDHA, FNBP1, PSMD3, PRPF39, SLC25A11, TARDBP, DGKZ, NDEL1, THEMIS, SMARCC1, ORAI2, CEP63, CCNF, CLOCK, CTSK, DELE1, SRP14, ALDOB, HSP90B1, NDUFAF7, CORO2A, TAX1BP3, WWP1, VWF, RPA1, ASCC2, DOCK11, TRIP11, NOC2L, FHL5, TRAF3, DLG5, PLEKHM2, NIPBL, SYVN1, IQGAP1, FYCO1, TANK, PREPL, PSMA6, CD63, DUT, ARHGEF11, TSC2, TRAF5, PTPN6, RANBP3, SLC9A5, CDK12, ZNF592, ZNF644, SOS1, STX16, FLOT2, SNX5, HNRNPF, CIAO2B, SERPINB1, NSD1, DOCK8, IKZF1, PAN2

Column: pgen.1007023.s010.csv--ENSID
Caption: from subsequent analysis, but these proteins show similar rates of adaptation to other PPIPs (**S6 Table**)  PPIPs that had no matches in the main permutation test (Fig 4) and were excluded from further analysis.See Methods, Protein Metrics for data sources.(CSV)  Click here for additional data file
Genes (49): SPP1, AICDA, DDIT3, FOS, JPH3, TRPC6, IL22, PAPPA2, IL17A, ALB, IL2RG, SLC4A1, CAV3, JUN, EIF2AK3, LEP, RIMS1, NANOG, IL33R, CTLA4, POMC, TNF, TP53, CCR3, DCX, FASLG, IL2, IL21, PNLIP, GC, CDKN1A, SPTA1, DUSP10, IL25, LDHB, YWHAE, ODC1, IL12B, CST3, F2R, FUT9, CD40LG, CD1D, ATF4, CASP8, SERPINA1, FOXP3, GZMB, MDM2
